Source: Rummagene, which extracts columns of genes from supplementary tables. Genes are given as human symbols even where the study used another organism, and not in the table's order.

Genes (104): GALNT12, KIAA0040, TSPAN33, ADIRF, FZD4, HELB, LRAT, CAPN5, BMP4, MBNL2, RBMS1, WIPF1, NOL4L, ANKRD34A, RBM47, ZFHX2, SP8, ACVR1C, HOXD1, SARAF, TIMP3, UBE2G2, ERFE, ARHGEF6, MREG, RAB23, MAML3, SLC2A4, SPRY4, RGMA, LARGE2, MSX1, ABCD2, LAPTM4A, OLFML2B, ABCG4, CSF2, RASL11B, RND1, SESN3, TMEM37, CYP1A1, ACP7, PTCH1, NECTIN3, AMMECR1, BMF, EIF5A2, PDE2A, NPTXR, LHX1, B3GALNT2, SRCIN1, RTN4RL2, CCND1, GLB1L3, ADAM11, ITGA2, TP53INP1, IL11, MUC3A, BHLHE41, FSCN1, TMEM158, EPHB6, SPRED3, SOCS2, EFNB3, APOBEC3G, HMGA2, SCN1B, NFE2L3, RASL11A, TRUB1, C17orf58, LHX6, CDKN1A, CCSAP, VASN, RFK, OGDHL, MYEOV, TMEM200A, RAB15, UBE4A, VPS37D, PHOSPHO1, KLF15, SHISA2, PLEKHA3, DUSP6, SNAI1, KCNJ10, SP5, NAGK, CPEB4, GCSH, PCSK9, ELK3, FREM2, DPP4, FCHO2, LHFPL2, TCP10L
Column: 13148_2023_1506_MOESM2_ESM.xlsx-Table_S3-Table_S3_The_105-overlapping-gene_and_23-gene_lists
Caption: biological functions of SMYD3 in OSCC development, single-cell RNA-seq data were analyzed. The dataset (GSE1033**2**)  Additional file 2: Table S1. The results of differential expression analysis on RNA-seq data. Table S2. The results of ChIP-seq. Table S3. The 105-overlapping-gene and 23-gene lists. Table S4. Clinicopathological characteristics of OSCC tissues and microarray chip. Table S5. Clinicopathological characteristics of OSCC samples in TCGA database. Table S6. The sequences of siRNA/shRNA and the primers for qRT-PCR. Table S7. The count data of RNA-seq

Genes (23): TMEM200A, RBMS1, SPRY4, CCND1, CSF2, HMGA2, NOL4L, ITGA2, RASL11B, EIF5A2, IL11, ELK3, LHFPL2, OLFML2B, RAB23, FSCN1, SHISA2, TIMP3, SOCS2, CCSAP, DUSP6, TMEM158, SNAI1
Column: 13148_2023_1506_MOESM2_ESM.xlsx-Table_S3-Unnamed_1

Paper: PMC10223939
